Source: Rummagene, which extracts columns of genes from supplementary tables. Genes are given as human symbols even where the study used another organism, and not in the table's order.

Genes (6): C6orf47 MSH5 GPANK1 BAG6 CLIC1 PRB3
Column: materials-13-00179.nxml--Group
Caption: for every group predictions. The values of parameters C and γ are listed in **Table 2**  The values of parameter C for SVM model with linear kernel and parameters C and γ for SVM model with an RBF kernelCG1G2G3G4G5G6G7G8G9G10

Paper: PMC6981756
